Paper: PMC5420355
Source: Rummagene, which extracts columns of genes from supplementary tables. Genes are given as human symbols even where the study used another organism, and not in the table's order.

Column: main.nxml--Gene; main.nxml--HGNC_ID; mmc2.xlsx-Supplementary_Table_1-Unnamed_2
Caption: The transcript information for variant annotation for the 14 relevant genes are given in **Table 1**  Gene and Transcript Information for 14 Genes Involved in OGIDHGNC:393HGNC:17342HGNC:20153HGNC:2978HGNC:3188HGNC:3527HGNC:4451HGNC:4718HGNC:3942HGNC:7788HGNC:14234HGNC:8975HGNC:9312HGNC:9588
Genes (14): MTOR EED H1-4 AKT3 GPC3 PPP2R5D NFIX PIK3CA DNMT3A PTEN BRWD3 CHD8 NSD1 EZH2
